Paper: PMC10134742
Source: Rummagene, which extracts columns of genes from supplementary tables. Genes are given as human symbols even where the study used another organism, and not in the table's order.

Column: NIHMS1887266-supplement-2.xlsx-Fig3F_iWAT-TF-TF; NIHMS1887266-supplement-2.xlsx-FigS3G_Liver-TF-TF
Caption: key resources table. Additional information regarding RNA-seq data and analysis can be found in **Data S1**
Genes (1609): ADNP, ADNP2, AEBP1, AEBP2, AHCTF1, AHDC1, AHR, AHRR, AIRE, AKAP8, AKAP8L, AKNA, ALX1, ALX3, ALX4, ANHX, ANKZF1, AR, ARGFX, ARHGAP35, ARID2, ARID3A, ARID3B, ARID3C, ARID5A, ARID5B, ARNT, ARNT2, ARX, ASCL1, ASCL2, ASCL3, ASCL4, ASCL5, ASH1L, ATF1, ATF2, ATF3, ATF4, ATF5, ATF6, ATF6B, ATF7, ATMIN, ATOH1, ATOH7, ATOH8, BACH1, BACH2, BARHL1, BARHL2, BARX1, BARX2, BATF, BATF2, BATF3, BAZ2A, BAZ2B, BBX, BCL11A, BCL11B, BCL6, BCL6B, BHLHA15, BHLHA9, BHLHE22, BHLHE23, BHLHE40, BHLHE41, BMAL1, BMAL2, BNC1, BNC2, BPTF, BRF2, BSX, CAMTA1, CAMTA2, CARF, CASZ1, CBLL2, CBX2, CC2D1A, CCDC17, CDC5L, CDX1, CDX2, CDX4, CEBPA, CEBPB, CEBPD, CEBPE, CEBPG, CEBPZ, CENPA, CENPB, CENPS, CENPT, CENPX, CGGBP1, CHAMP1, CHCHD3, CIC, CLOCK, CPEB1, CPXCR1, CREB1, CREB3, CREB3L1, CREB3L2, CREB3L3, CREB3L4, CREB5, CREBL2, CREBZF, CREM, CRX, CSRNP1, CSRNP2, CSRNP3, CTCF, CTCFL, CUX1, CUX2, CXXC1, CXXC4, CXXC5, DACH1, DACH2, DBP, DBX1, DBX2, DDIT3, DEAF1, DLX1, DLX2, DLX3, DLX4, DLX5, DLX6, DMBX1, DMRT1, DMRT2, DMRT3, DMRTA1, DMRTA2, DMRTB1, DMRTC2, DMTF1, DNMT1, DNTTIP1, DOT1L, DPF1, DPF3, DPRX, DR1, DRAP1, DRGX, DUX4, DUXA, DZIP1, E2F1, E2F2, E2F3, E2F4, E2F5, E2F6, E2F7, E2F8, E4F1, EBF1, EBF2, EBF3, EBF4, EEA1, EGR1, EGR2, EGR3, EGR4, EHF, ELF1, ELF2, ELF3, ELF4, ELF5, ELK1, ELK3, ELK4, EMX1, EMX2, EN1, EN2, EOMES, EPAS1, ERF, ERG, ESR1, ESR2, ESRRA, ESRRB, ESRRG, ESX1, ETS1, ETS2, ETV1, ETV2, ETV3, ETV3L, ETV4, ETV5, ETV6, ETV7, EVX1, EVX2, FAM170A, FBXL19, FERD3L, FEV, FEZF1, FEZF2, FIGLA, FIZ1, FLI1, FLYWCH1, FOS, FOSB, FOSL1, FOSL2, FOXA1, FOXA2, FOXA3, FOXB1, FOXB2, FOXC1, FOXC2, FOXD1, FOXD2, FOXD3, FOXD4, FOXD4L1, FOXD4L3, FOXD4L4, FOXD4L5, FOXD4L6, FOXE1, FOXE3, FOXF1, FOXF2, FOXG1, FOXH1, FOXI1, FOXI2, FOXI3, FOXJ1, FOXJ2, FOXJ3, FOXK1, FOXK2, FOXL1, FOXL2, FOXM1, FOXN1, FOXN2, FOXN3, FOXN4, FOXO1, FOXO3, FOXO4, FOXO6, FOXP1, FOXP2, FOXP3, FOXP4, FOXQ1, FOXR1, FOXR2, FOXS1, GABPA, GATA1, GATA2, GATA3, GATA4, GATA5, GATA6, GATAD2A, GATAD2B, GBX1, GBX2, GCM1, GCM2, GFI1, GFI1B, GLI1, GLI2, GLI3, GLI4, GLIS1, GLIS2, GLIS3, GLMP, GLYR1, GMEB1, GMEB2, GPBP1, GPBP1L1, GRHL1, GRHL2, GRHL3, GSC, GSC2, GSX1, GSX2, GTF2B, GTF2I, GTF2IRD1, GTF2IRD2, GTF2IRD2B, GTF3A, GZF1, HAND1, HAND2, HBP1, HDX, HELT, HES1, HES2, HES3, HES4, HES5, HES6, HES7, HESX1, HEY1, HEY2, HEYL, HHEX, HIC1, HIC2, HIF1A, HIF3A, HINFP, HIVEP1, HIVEP2, HIVEP3, HLF, HLX, HMBOX1, HMG20A, HMG20B, HMGA1, HMGA2, HMGN3, HMX1, HMX2, HMX3, HNF1A, HNF1B, HNF4A, HNF4G, HOMEZ, HOXA1, HOXA10, HOXA11, HOXA13, HOXA2, HOXA3, HOXA4, HOXA5, HOXA6, HOXA7, HOXA9, HOXB1, HOXB13, HOXB2, HOXB3, HOXB4, HOXB5, HOXB6, HOXB7, HOXB8, HOXB9, HOXC10, HOXC11, HOXC12, HOXC13, HOXC4, HOXC5, HOXC6, HOXC8, HOXC9, HOXD1, HOXD10, HOXD11, HOXD12, HOXD13, HOXD3, HOXD4, HOXD8, HOXD9, HSF1, HSF2, HSF4, HSF5, HSFX1, HSFX2, HSFY1, HSFY2, IKZF1, IKZF2, IKZF3, IKZF4, IKZF5, INSM1, INSM2, IRF1, IRF2, IRF3, IRF4, IRF5, IRF6, IRF7, IRF8, IRF9, IRX1, IRX2, IRX3, IRX4, IRX5, IRX6, ISL1, ISL2, ISX, JAZF1, JDP2, JRK, JRKL, JUN, JUNB, JUND, KAT7, KCMF1, KCNIP3, KDM2A, KDM2B, KDM5B, KIN, KLF1, KLF10, KLF11, KLF12, KLF13, KLF14, KLF15, KLF16, KLF17, KLF2, KLF3, KLF4, KLF5, KLF6, KLF7, KLF8, KLF9, KMT2A, KMT2B, L3MBTL1, L3MBTL3, L3MBTL4, LBX1, LBX2, LCOR, LCORL, LEF1, LEUTX, LHX1, LHX2, LHX3, LHX4, LHX5, LHX6, LHX8, LHX9, LIN28A, LIN28B, LIN54, LMX1A, LMX1B, LTF, LYL1, MAF, MAFA, MAFB, MAFF, MAFG, MAFK, MAX, MAZ, MBD1, MBD2, MBD3, MBD4, MBD6, MBNL2, MECOM, MECP2, MEF2A, MEF2B, MEF2C, MEF2D, MEIS1, MEIS2, MEIS3, MEOX1, MEOX2, MESP1, MESP2, MGA, MITF, MIXL1, MKX, MLX, MLXIP, MLXIPL, MNT, MNX1, MSANTD1, MSANTD3, MSANTD4, MSC, MSGN1, MSX1, MSX2, MTERF1, MTERF2, MTERF3, MTERF4, MTF1, MTF2, MXD1, MXD3, MXD4, MXI1, MYB, MYBL1, MYBL2, MYC, MYCL, MYCN, MYF5, MYF6, MYNN, MYOD1, MYOG, MYPOP, MYRF, MYRFL, MYSM1, MYT1, MYT1L, MZF1, NACC2, NAIF1, NANOG, NANOGNB, NANOGP8, NCOA1, NCOA2, NCOA3, NEUROD1, NEUROD2, NEUROD4, NEUROD6, NEUROG1, NEUROG2, NEUROG3, NFAT5, NFATC1, NFATC2, NFATC3, NFATC4, NFE2, NFE2L1, NFE2L2, NFE2L3, NFIA, NFIB, NFIC, NFIL3, NFIX, NFKB1, NFKB2, NFX1, NFXL1, NFYA, NFYB, NFYC, NHLH1, NHLH2, NKRF, NME2, NOBOX, NOTO, NPAS1, NPAS2, NPAS3, NPAS4, NR0B1, NR1D1, NR1D2, NR1H2, NR1H3, NR1H4, NR1I2, NR1I3, NR2C1, NR2C2, NR2E1, NR2E3, NR2F1, NR2F2, NR2F6, NR3C1, NR3C2, NR4A1, NR4A2, NR4A3, NR5A1, NR5A2, NR6A1, NRF1, NRL, OLIG1, OLIG2, OLIG3, ONECUT1, ONECUT2, ONECUT3, OSR1, OSR2, OTP, OTX1, OTX2, OVOL1, OVOL2, OVOL3, PA2G4, PATZ1, PAX1, PAX2, PAX3, PAX4, PAX5, PAX6, PAX7, PAX8, PAX9, PBX1, PBX2, PBX3, PBX4, PCGF2, PCGF6, PDX1, PEG3, PGR, PHF1, PHF20, PHF21A, PHOX2A, PHOX2B, PIN1, PITX1, PITX2, PITX3, PKNOX1, PKNOX2, PLAG1, PLAGL1, PLAGL2, PLSCR1, POGK, POU1F1, POU2AF1, POU2F1, POU2F2, POU2F3, POU3F1, POU3F2, POU3F3, POU3F4, POU4F1, POU4F2, POU4F3, POU5F1, POU5F1B, POU5F2, POU6F1, POU6F2, PPARA, PPARD, PPARG, PRDM1, PRDM10, PRDM12, PRDM13, PRDM14, PRDM15, PRDM16, PRDM2, PRDM4, PRDM5, PRDM6, PRDM8, PRDM9, PREB, PRMT3, PROP1, PROX1, PROX2, PRR12, PRRX1, PRRX2, PTF1A, PURA, PURB, PURG, RAG1, RARA, RARB, RARG, RAX, RAX2, RBAK, RBCK1, RBPJ, RBPJL, RBSN, REL, RELA, RELB, REPIN1, REST, REXO4, RFX1, RFX2, RFX3, RFX4, RFX5, RFX6, RFX7, RFX8, RHOXF1, RHOXF2, RHOXF2B, RLF, RORA, RORB, RORC, RREB1, RUNX1, RUNX2, RUNX3, RXRA, RXRB, RXRG, SAFB, SAFB2, SALL1, SALL2, SALL3, SALL4, SATB1, SATB2, SCAND3, SCMH1, SCML4, SCRT1, SCRT2, SCX, SEBOX, SETBP1, SETDB1, SETDB2, SGSM2, SHOX, SHOX2, SIM1, SIM2, SIX1, SIX2, SIX3, SIX4, SIX5, SIX6, SKI, SKIL, SKOR1, SKOR2, SLC2A4RG, SMAD1, SMAD3, SMAD4, SMAD5, SMAD9, SMYD3, SNAI1, SNAI2, SNAI3, SNAPC2, SNAPC4, SNAPC5, SOHLH1, SOHLH2, SON, SOX1, SOX10, SOX11, SOX12, SOX13, SOX14, SOX15, SOX17, SOX18, SOX2, SOX21, SOX3, SOX30, SOX4, SOX5, SOX6, SOX7, SOX8, SOX9, SP1, SP100, SP110, SP140, SP140L, SP2, SP3, SP4, SP5, SP6, SP7, SP8, SP9, SPDEF, SPEN, SPI1, SPIB, SPIC, SPZ1, SRCAP, SREBF1, SREBF2, SRF, SRY, ST18, STAT1, STAT2, STAT3, STAT4, STAT5A, STAT5B, STAT6, TAL1, TAL2, TBP, TBPL1, TBPL2, TBR1, TBX1, TBX10, TBX15, TBX18, TBX19, TBX2, TBX20, TBX21, TBX22, TBX3, TBX4, TBX5, TBX6, TBXT, TCF12, TCF15, TCF20, TCF21, TCF23, TCF24, TCF3, TCF4, TCF7, TCF7L1, TCF7L2, TCFL5, TEAD1, TEAD2, TEAD3, TEAD4, TEF, TERB1, TERF1, TERF2, TET1, TET2, TET3, TFAP2A, TFAP2B, TFAP2C, TFAP2D, TFAP2E, TFAP4, TFCP2, TFCP2L1, TFDP1, TFDP2, TFDP3, TFE3, TFEB, TFEC, TGIF1, TGIF2, TGIF2LX, TGIF2LY, THAP1, THAP10, THAP11, THAP12, THAP2, THAP3, THAP4, THAP5, THAP6, THAP7, THAP8, THAP9, THRA, THRB, THYN1, TIGD1, TIGD2, TIGD3, TIGD4, TIGD5, TIGD6, TIGD7, TLX1, TLX2, TLX3, TMF1, TOPORS, TP53, TP63, TP73, TPRX1, TRAFD1, TRERF1, TRPS1, TSC22D1, TSHZ1, TSHZ2, TSHZ3, TTF1, TWIST1, TWIST2, UBP1, UNCX, USF1, USF2, USF3, VAX1, VAX2, VDR, VENTX, VEZF1, VSX1, VSX2, WIZ, WT1, XBP1, XPA, YBX1, YBX2, YBX3, YY1, YY2, ZBED1, ZBED11, ZBED2, ZBED3, ZBED4, ZBED5, ZBED6, ZBTB1, ZBTB10, ZBTB11, ZBTB12, ZBTB14, ZBTB16, ZBTB17, ZBTB18, ZBTB2, ZBTB20, ZBTB21, ZBTB22, ZBTB24, ZBTB25, ZBTB26, ZBTB3, ZBTB32, ZBTB33, ZBTB34, ZBTB35, ZBTB37, ZBTB38, ZBTB39, ZBTB4, ZBTB40, ZBTB41, ZBTB42, ZBTB43, ZBTB44, ZBTB45, ZBTB46, ZBTB47, ZBTB48, ZBTB49, ZBTB5, ZBTB6, ZBTB7A, ZBTB7B, ZBTB7C, ZBTB8A, ZBTB8B, ZBTB9, ZC3H8, ZEB1, ZEB2, ZFAT, ZFHX2, ZFHX3, ZFHX4, ZFP1, ZFP14, ZFP2, ZFP28, ZFP3, ZFP30, ZFP37, ZFP41, ZFP42, ZFP57, ZFP62, ZFP64, ZFP69, ZFP69B, ZFP82, ZFP90, ZFP91, ZFP92, ZFPM1, ZFPM2, ZFX, ZFY, ZGLP1, ZGPAT, ZHX1, ZHX2, ZHX3, ZIC1, ZIC2, ZIC3, ZIC4, ZIC5, ZIK1, ZIM2, ZIM3, ZKSCAN1, ZKSCAN2, ZKSCAN3, ZKSCAN4, ZKSCAN5, ZKSCAN7, ZKSCAN8, ZMAT1, ZMAT4, ZNF10, ZNF100, ZNF101, ZNF107, ZNF112, ZNF114, ZNF117, ZNF12, ZNF121, ZNF124, ZNF132, ZNF133, ZNF134, ZNF135, ZNF136, ZNF138, ZNF14, ZNF140, ZNF141, ZNF142, ZNF143, ZNF146, ZNF148, ZNF154, ZNF155, ZNF157, ZNF16, ZNF160, ZNF165, ZNF169, ZNF17, ZNF174, ZNF175, ZNF177, ZNF18, ZNF180, ZNF181, ZNF182, ZNF184, ZNF189, ZNF19, ZNF195, ZNF197, ZNF2, ZNF20, ZNF200, ZNF202, ZNF205, ZNF207, ZNF208, ZNF211, ZNF212, ZNF213, ZNF214, ZNF215, ZNF217, ZNF219, ZNF22, ZNF221, ZNF222, ZNF223, ZNF224, ZNF225, ZNF226, ZNF227, ZNF229, ZNF23, ZNF230, ZNF232, ZNF233, ZNF234, ZNF235, ZNF236, ZNF239, ZNF24, ZNF248, ZNF25, ZNF250, ZNF251, ZNF253, ZNF254, ZNF256, ZNF257, ZNF26, ZNF260, ZNF263, ZNF264, ZNF266, ZNF267, ZNF268, ZNF273, ZNF274, ZNF275, ZNF276, ZNF277, ZNF28, ZNF280A, ZNF280B, ZNF280C, ZNF280D, ZNF281, ZNF282, ZNF283, ZNF284, ZNF285, ZNF286A, ZNF287, ZNF292, ZNF296, ZNF3, ZNF30, ZNF300, ZNF302, ZNF304, ZNF311, ZNF316, ZNF317, ZNF318, ZNF319, ZNF32, ZNF320, ZNF322, ZNF324, ZNF324B, ZNF326, ZNF329, ZNF331, ZNF333, ZNF334, ZNF335, ZNF337, ZNF33A, ZNF33B, ZNF34, ZNF341, ZNF343, ZNF345, ZNF346, ZNF347, ZNF35, ZNF350, ZNF354A, ZNF354B, ZNF354C, ZNF358, ZNF362, ZNF365, ZNF366, ZNF367, ZNF37A, ZNF382, ZNF383, ZNF384, ZNF385A, ZNF385B, ZNF385C, ZNF385D, ZNF391, ZNF394, ZNF395, ZNF396, ZNF397, ZNF398, ZNF404, ZNF407, ZNF408, ZNF41, ZNF410, ZNF414, ZNF415, ZNF416, ZNF417, ZNF418, ZNF419, ZNF420, ZNF423, ZNF425, ZNF426, ZNF428, ZNF429, ZNF43, ZNF430, ZNF431, ZNF432, ZNF433, ZNF436, ZNF438, ZNF439, ZNF44, ZNF440, ZNF441, ZNF442, ZNF443, ZNF444, ZNF445, ZNF446, ZNF449, ZNF45, ZNF451, ZNF454, ZNF460, ZNF461, ZNF462, ZNF467, ZNF468, ZNF469, ZNF470, ZNF471, ZNF473, ZNF474, ZNF479, ZNF48, ZNF480, ZNF483, ZNF484, ZNF485, ZNF486, ZNF487, ZNF488, ZNF490, ZNF491, ZNF492, ZNF493, ZNF496, ZNF497, ZNF500, ZNF501, ZNF502, ZNF503, ZNF506, ZNF507, ZNF510, ZNF511, ZNF512, ZNF512B, ZNF513, ZNF514, ZNF516, ZNF517, ZNF518A, ZNF518B, ZNF519, ZNF521, ZNF524, ZNF525, ZNF526, ZNF527, ZNF528, ZNF529, ZNF530, ZNF532, ZNF534, ZNF536, ZNF540, ZNF541, ZNF543, ZNF544, ZNF546, ZNF547, ZNF548, ZNF549, ZNF550, ZNF551, ZNF552, ZNF554, ZNF555, ZNF556, ZNF557, ZNF558, ZNF559, ZNF560, ZNF561, ZNF562, ZNF563, ZNF564, ZNF565, ZNF566, ZNF567, ZNF568, ZNF569, ZNF57, ZNF570, ZNF571, ZNF572, ZNF573, ZNF574, ZNF575, ZNF576, ZNF577, ZNF578, ZNF579, ZNF580, ZNF581, ZNF582, ZNF583, ZNF584, ZNF585A, ZNF585B, ZNF586, ZNF587, ZNF587B, ZNF589, ZNF592, ZNF594, ZNF595, ZNF596, ZNF597, ZNF598, ZNF599, ZNF600, ZNF605, ZNF606, ZNF607, ZNF608, ZNF609, ZNF610, ZNF611, ZNF613, ZNF614, ZNF615, ZNF616, ZNF618, ZNF619, ZNF620, ZNF621, ZNF623, ZNF624, ZNF625, ZNF626, ZNF627, ZNF628, ZNF629, ZNF630, ZNF639, ZNF641, ZNF644, ZNF646, ZNF648, ZNF649, ZNF652, ZNF653, ZNF654, ZNF655, ZNF658, ZNF66, ZNF660, ZNF662, ZNF664, ZNF665, ZNF667, ZNF668, ZNF669, ZNF670, ZNF671, ZNF672, ZNF674, ZNF675, ZNF676, ZNF677, ZNF678, ZNF679, ZNF680, ZNF681, ZNF682, ZNF683, ZNF684, ZNF687, ZNF688, ZNF689, ZNF69, ZNF691, ZNF692, ZNF695, ZNF696, ZNF697, ZNF699, ZNF7, ZNF70, ZNF700, ZNF701, ZNF703, ZNF704, ZNF705A, ZNF705B, ZNF705D, ZNF705G, ZNF706, ZNF707, ZNF708, ZNF709, ZNF71, ZNF710, ZNF711, ZNF713, ZNF714, ZNF716, ZNF717, ZNF718, ZNF721, ZNF724, ZNF726, ZNF727, ZNF728, ZNF729, ZNF730, ZNF732, ZNF735, ZNF736, ZNF737, ZNF74, ZNF740, ZNF746, ZNF747, ZNF749, ZNF750, ZNF75A, ZNF75D, ZNF76, ZNF761, ZNF763, ZNF764, ZNF765, ZNF766, ZNF768, ZNF77, ZNF770, ZNF771, ZNF772, ZNF773, ZNF774, ZNF775, ZNF776, ZNF777, ZNF778, ZNF780A, ZNF780B, ZNF782, ZNF783, ZNF784, ZNF785, ZNF786, ZNF787, ZNF789, ZNF79, ZNF790, ZNF791, ZNF792, ZNF793, ZNF799, ZNF8, ZNF80, ZNF800, ZNF804A, ZNF804B, ZNF805, ZNF808, ZNF81, ZNF813, ZNF814, ZNF816, ZNF821, ZNF823, ZNF827, ZNF829, ZNF83, ZNF830, ZNF831, ZNF835, ZNF836, ZNF837, ZNF84, ZNF841, ZNF843, ZNF844, ZNF845, ZNF846, ZNF85, ZNF850, ZNF852, ZNF853, ZNF860, ZNF865, ZNF875, ZNF878, ZNF879, ZNF880, ZNF883, ZNF888, ZNF891, ZNF90, ZNF91, ZNF92, ZNF93, ZNF98, ZNF99, ZSCAN1, ZSCAN10, ZSCAN12, ZSCAN16, ZSCAN18, ZSCAN2, ZSCAN20, ZSCAN21, ZSCAN22, ZSCAN23, ZSCAN25, ZSCAN26, ZSCAN29, ZSCAN30, ZSCAN31, ZSCAN32, ZSCAN4, ZSCAN5A, ZSCAN5B, ZSCAN5C, ZSCAN9, ZUP1, ZXDA, ZXDB, ZXDC, ZZZ3
